Gene lists read by software from the paper's tables and supplementary files (Rummagene). Names were converted to human gene symbols, whatever the organism studied; row order is not kept.

Genes (11): BDNF, CNTF, EGF, FGF2, GDNF, HGF, HPRT1, LIF, NGF, NTF3, PDGFA
Column: pone.0022623.s003.doc-0-Growth_Faktor
Caption: System and appropriate TaqMan assays (Applied Biosystems, USA). All primers were intron-spanning (see supporting **Table S1**)  TaqMan® Gene Expression Assays (Applied Biosystems, USA) were used to investigate mRNA expression of different growth factors. (DOC)  Click here for additional data file

Paper: PMC3144923
